Source: Rummagene, which extracts columns of genes from supplementary tables. Genes are given as human symbols even where the study used another organism, and not in the table's order.

Genes (14): CCL2, CCL20, CCL3, CCL5, CXCL1, IL10, IL13, IL18, IL2, IL4, IL5, IL6, IL7, VEGFA
Column: fimmu-14-1293471.nxml--Variable

Paper: PMC10800599
